Source: Rummagene, which extracts columns of genes from supplementary tables. Genes are given as human symbols even where the study used another organism, and not in the table's order.

Genes (5): BMP2, FABP4, GLI2, PKD1, RUNX2
Column: v1.xml-Table_1-Gene

Paper: PMC3264804
